Paper: PMC12061914
Gene lists read by software from the paper's tables and supplementary files (Rummagene). Names were converted to human gene symbols, whatever the organism studied; row order is not kept.

Column: fvets-12-1550776.nxml-Table_2-Gene
Genes (8): SOD1, CLDN1, TJP1, ACTB, MUC2, OCLN, CAT, SOD2
